Paper: PMC12783480
Gene lists read by software from the paper's tables and supplementary files (Rummagene). Names were converted to human gene symbols, whatever the organism studied; row order is not kept.

Column: 432_2025_6414_MOESM2_ESM.xlsx-up_SNU-4th_vs_SNU-719-Unnamed_13
Genes (144): ADAMTS6, ADCY7, AFF2, ALG8, APLF, APOOL, ARHGAP17, ARHGEF28, ATM, ATP23, ATP2C1, ATP5F1C, ATP9B, BRWD3, CAMSAP2, CCDC7, CCSER2, CDK14, CEP192, CEP89, CHD1, CNST, CREBBP, DCAF4, DCUN1D4, DNAJC3, DYM, DYRK1A, ECE1, EFCAB13, EMILIN2, EPB41L5, EPC2, ERC1, EXT2, EZR, FASTKD1, FIG4, FNDC3A, FOXP1, FUT8, GATAD2A, GDAP2, GDI2, HIBADH, HIPK3, HLA-DRB1, HLA-DRB5, HPS5, HTT, HUWE1, IL21R, IPO11, KCNMA1, KDM4B, KIF21B, LNPEP, LONP2, LSM14A, LUC7L2, MACC1, MALT1, MCTP2, MDFIC, MEMO1, MFAP1, MRE11, MTCL2, NARF, NEDD4L, NR1D2, NR3C1, NUP54, NUSAP1, PDGFD, PHKB, PIGG, POLI, PRKAR1B, PRKD3, PSMA7, PTPRG, PUM1, RALGPS2, RARS1, RHOBTB3, RNF13, RSRC1, RUFY2, SAE1, SAFB2, SAMD3, SATB1, SEC31A, SETD3, SETDB2, SFMBT2, SKP1, SLC9A7, SNX14, SNX2, SNX25, SNX27, SOS2, SPIDR, ST8SIA4, STK4, SUCLG2, SUCO, TBC1D1, TBC1D22A, TBC1D31, TBCK, TCEA1, TENT4A, TRAPPC8, TSHZ1, TSLIG1, TTC39C, UIMC1, URI1, USO1, USP15, USP9Y, VPS13B, VWA8, WDFY4, WDPCP, WDR37, WDR41, WDR43, WWC3, XPO1, XYLT1, YEATS4, ZBTB1, ZDHHC21, ZDHHC7, ZFX, ZNF326, ZNF514, ZNF618, ZNF737, ZRANB1

Column: 432_2025_6414_MOESM2_ESM.xlsx-down_SNU-4th_vs_SNU-719-Unnamed_13
Genes (86): ANAPC11, ANKAR, ANKRD13A, ANKRD36B, ANKRD44, APOBEC3F, ASAP1, ATP13A1, ATRNL1, ATXN1, BACH2, BDP1, BIRC6, C3, CCDC138, CCDC88A, CCNYL1, CELF2, CEP128, CHD2, CHD9, CLASP1, CLHC1, DHX35, DIS3, DPP8, EPS15L1, FAM228B, FLOT2, FOXP1, GBF1, HERC3, HLA-C, HLA-G, IGF2R, IL4R, IQGAP1, KDM5A, KLHL24, KNTC1, LUC7L3, MAML2, MED13L, MTMR3, NBPF9, NIPSNAP3A, NUP153, PBX3, PCED1B, PHAX, PHLPP1, PPP2R3A, PPP2R5C, PRDM2, RAD54L2, RUFY1, SEC24B, SEC31A, SENP6, SIDT1, SIRT6, SLF2, SOAT1, SORL1, SPAST, SRPK2, TAB2, TADA2A, TANGO6, TCFL5, TENT2, TGFBR2, TIAM1, TMEM181, TNK2, TRAF3, TSLIG1, UBAC2, USP34, UTRN, VTI1A, WAC, WDFY4, WTAP, ZNF382, ZNF724
